Paper: PMC11413388
Source: Rummagene, which extracts columns of genes from supplementary tables. Genes are given as human symbols even where the study used another organism, and not in the table's order.

Column: GHFBB-17-297.nxml-Table_1-Display_name
Genes (6): ALB, POSTN, COL1A1, ANXA2, LUM, CTNNB1

Column: GHFBB-17-297.nxml-Table_2-Display_Name
Genes (8): CTNNB1, SERPINE1, LOX, ANXA5, ALB, WWP2, HSP90AA1, FN1

Column: GHFBB-17-297.nxml-Table_3-Display_Name
Genes (10): GAPDH, ALB, HSP90AA1, CASP3, FN1, CTNNB1, EEF2K, EGF, HIF1A, AKT1
